Paper: PMC7646480
Gene lists read by software from the paper's tables and supplementary files (Rummagene). Names were converted to human gene symbols, whatever the organism studied; row order is not kept.

Column: 12859_2020_3653_MOESM1_ESM.docx-16-Gene_ID
Caption: The three methods Rlogreg, enetLTS, and Ensemble are described in detail in section **1**  Additional file 1
Genes (100): AGR2, AGR3, ANP32E, AR, ART3, BMP4, C19orf47, C6orf15, CA12, CA9, CAPN13, CHI3L2, CLDN23, COL9A3, CT83, DLGAP1, DNALI1, DTNB, EN1, ESR1, FABP7, FAM171A1, FANCA, FERMT1, FGD1, FGFRL1, FOXA1, FOXC1, FZD9, GABRP, GATA3, GFRA3, GINS4, GORASP1, GPR160, GPRIN2, GPSM2, H2AC12, HAPLN3, HORMAD1, HSPB8, KCNK5, KLHL34, KRT16, KRT23, LZTS3, MATN2, MBLAC2, MELTF, MIA, MIEN1, MMP19, MSLN, MYH11, NQO1, PAPSS1, PGAP3, PGBD5, POPDC2, PPM1G, PPP1R14C, PRR15, PRSS16, PSMD4, PTCHD1, PTEN, RAET1L, RCOR2, RGMA, RHBDL2, RHOB, RND1, ROPN1B, RPL23, SCRG1, SEPTIN3, SFT2D2, SIDT1, SLC40A1, SLC44A4, SMIM14, SMOC1, SNCG, SPDEF, SUV39H2, TCF7L1, TFF3, TM4SF1, TMEM135, TMEM38A, TMEM45B, TMEM86A, TMSB15A, TULP3, UGT8, UPF2, VEGFC, VGLL1, XAGE2, ZNF136

Column: 12859_2020_3653_MOESM1_ESM.docx-16-Gene_ID_1
Caption: The three methods Rlogreg, enetLTS, and Ensemble are described in detail in section **1**  Additional file 1
Genes (100): ACTL8, AMER1, ARHGAP24, ATP8B1, B3GNT5, C1QL4, CALML3, CAPG, CCDC159, CDC20, CDK2AP1, CES1, CHMP4C, CMTM7, CNN1, CYP4B1, CYP4F12, DEGS2, DSC2, DUSP18, EDNRA, EHMT2, ELAPOR1, ELF5, ELOVL1, ETV6, FILIP1L, GCNT2, GNG11, GPN1, GSE1, HCAR1, HID1, HOXB2, HRCT1, HSD11B1L, IL11, IRS1, KCNG1, KLF5, KLHL12, LMOD1, LSR, MAMLD1, MAP2, MAPK4, MARCHF3, MLLT10, MLPH, MUCL1, NPDC1, OSER1, OVGP1, PCED1B, PDGFRL, PLA2G3, PLAC9, PLEKHB1, PLEKHG4B, PPP2R2C, PRPSAP1, PRSS23, PSAT1, PTGER3, PTX3, PUM3, RAD54L, RGS4, RNF135, RNF169, ROPN1, RPL19, S100A1, SEMA6B, SHC4, SLC6A11, SLC6A15, SLC7A2, SNAPC3, SOX9, ST3GAL6, STARD3, TACC1, TCF19, TFAP2B, TFF1, TLX1, TMPRSS5, TPSAB1, TPSB2, TTC22, TTYH1, VAMP5, VAV3, YEATS4, ZNF280C, ZNF354A, ZNF486, ZNF703, ZNF75A

Column: 12859_2020_3653_MOESM1_ESM.docx-16-Gene_ID_2
Caption: The three methods Rlogreg, enetLTS, and Ensemble are described in detail in section **1**  Additional file 1
Genes (98): A2M, AARS2, ABI3, ACTA2, AMIGO2, APBB2, ARHGEF9, ASPM, ATP8A2, BCL2L12, C2CD4A, C5AR2, C9orf152, CALU, CCL21, CFAP45, CHEK2, CLDN10, CLTA, COCH, COL3A1, COL5A2, CREBZF, CSTB, CTSG, CXCL12, CYB561, CYP39A1, CYP4F22, DIRAS1, DXO, EMILIN1, ERP27, FAM131B, FAM162B, FBN2, FIGN, GABBR2, GALNT15, GARIN5A, GPD1L, GPN3, GREB1, HS6ST3, IFRD1, IGF2BP2, ITGB8, JAM3, KIF18B, KLHDC3, KLK6, KRT18, LMX1B, LRP6, MAPT, MBOAT2, MEGF9, METRN, MRPL15, MYO10, NAA40, NKX2-2, NSRP1, OR7G3, PDK4, PIK3IP1, PLEKHF2, PLK1, POLH, POMGNT2, PSMB6, PXT1, RBM3, REEP6, RTN4R, SAMD1, SCGB2A2, SCNN1A, SEMA5A, SFRP1, SH3YL1, SKP2, SLC25A25, SLC2A1, SLC7A8, SLCO2A1, SNX8, SPOPL, SVEP1, TAFA3, TBC1D9, TGFB1I1, THY1, TMEM255A, TSPAN15, TXNRD3, TYMS, UBE2QL1

Column: 12859_2020_3653_MOESM1_ESM.docx-16-Gene_ID_3
Caption: The three methods Rlogreg, enetLTS, and Ensemble are described in detail in section **1**  Additional file 1
Genes (98): A2ML1, ABCF1, ADORA1, ADORA2B, AGPAT1, ALDH1A2, APP, BCAS4, BTG3, C19orf33, C1GALT1, CCDC142, CCDC170, CCL20, CCNG2, CCSAP, CD93, CDC45, CENPI, CILP, COL11A2, COL17A1, CPE, CPT1A, CREB3, CSRP2, CXCL16, DCLRE1B, DOCK8, DSG2, EIF4E3, EPDR1, F11, FBXL13, FCMR, FXYD5, GLYATL3, GNA13, GNPNAT1, HMGA1, HOXB4, IGFBP6, JHY, KITLG, KNDC1, KRT20, LIPA, LRFN4, LRRC42, LRRN4CL, MARCO, MDH1, MMP12, MPZL2, MRPL39, MSGN1, NIBAN1, NIPAL1, ORMDL3, OTX1, PACSIN3, PARP12, PCDHB9, PEX6, PGR, PIP, PIP4K2B, PLN, PLOD1, PNMT, PPP1R9B, PRKD3, RAVER2, RBM43, RDH14, RNASET2, SERPINF1, SHC1, SLC25A24, SLC43A2, SMG5, SNX7, SPATA20, SRPX, STIM1, STMN3, SUPT5H, SYTL2, THRSP, THSD1, TMEM37, TMEM39B, TMEM79, TMPRSS6, TPST2, TTLL11, WFDC2, ZIC1

Column: 12859_2020_3653_MOESM1_ESM.docx-16-Gene_ID_4
Caption: The three methods Rlogreg, enetLTS, and Ensemble are described in detail in section **1**  Additional file 1
Genes (33): ACKR1, ATL2, C2CD4D, CALB2, CDCA2, COL22A1, CUL4A, DMRTC1B, GALNT10, HADH, HBA2, HOXD9, KIAA1549L, KRTAP5-7, MARVELD3, MCM4, MOCOS, MYO1D, NCMAP, NPIPB13, PDPN, POC1B-GALNT4, SESN1, SLC6A2, SLPI, SMIM30, SMLR1, TPX2, TRIM65, VWCE, WDR86, ZG16B, ZNF385A
